Paper: PMC12711380 (part 4 of 7)
Source: Rummagene, which extracts columns of genes from supplementary tables. Genes are given as human symbols even where the study used another organism, and not in the table's order.

Column: CTM2-15-e70541-s008.xlsx-FB1_AMA_vs_CTR_diff_Down_Gene-GeneName
Genes (1985): AASDH ABCB1 ABCC8 ABCC9 ABCG2 ABHD12B ABHD18 ABI1 ABI3 ABI3BP ABLIM2 ACACB ACAT2 ACKR1 ACKR3 ACKR4 ACOT11 ACOXL ACP2 ACP5 ACSM6 ACSS1 ACTA2 ACTG2 ACTN1 ACTR3B ACTR3C ACVR1C ACY3 ADA2 ADAM10 ADAM33 ADAMTS17 ADAMTS19 ADAMTS3 ADAMTS6 ADAMTS8 ADAMTS9 ADARB1 ADCY2 ADCY9 ADGRG2 ADGRG3 ADGRG6 ADGRL1 ADGRL4 ADIRF ADRA1B AFF1 AFF3 AFTPH AGAP5 AGK AGMO AGR2 AHCYL2 AK4 AKAP10 AKAP6 AKAP7 ALDH18A1 ALDH5A1 ALG1L2 ALOX5AP ALPK3 ALS2 ALYREF AMBP AMOT ANAPC4 ANGPT1 ANGPTL4 ANK3 ANKAR ANKH ANKRD13C ANKRD29 ANKRD36 ANKRD37 ANKRD44 ANKRD46 ANKUB1 ANO4 ANOS1 ANTXR2 AOAH AP3B2 APBA1 APBB2 APOA1 APOBEC3G APOC2 APOLD1 AQP1 ARAP2 AREG ARG1 ARHGAP10 ARHGAP11B ARHGAP15 ARHGAP25 ARHGAP26 ARHGAP28 ARHGAP29 ARHGAP4 ARHGAP9 ARHGDIB ARHGEF25 ARHGEF26 ARHGEF3 ARID3A ARID3B ARL5B ARL6 ARL9 ARMC8 ARMCX4 ARRB2 ARSD ARSL AS3MT ASCC2 ASPN ATAD3C ATAD5 ATAT1 ATF6B ATF7IP2 ATG9B ATOH8 ATP10A ATP11A ATP2B4 ATP2C2 ATP6V0A2 ATP6V1C2 ATP8A1 ATP8B4 ATPSCKMT ATRIP ATRNL1 ATXN1 ATXN7L1 AUH AVIL AVL9 AVPR1A AXDND1 AZIN2 B3GNT7 B4GALT1 B4GALT6 BABAM2 BAG3 BAMBI BANK1 BBLN BBOF1 BBS5 BCAR3 BCL11A BCLAF3 BCO2 BDH1 BGLAP BIN2 BIRC3 BLTP3A BMAL2 BORCS7 BPIFA2 BPNT1 BRINP1 BST1 BST2 C10orf143 C11orf86 C1GALT1 C1QA C1QB C1QL1 C1QTNF6 C1QTNF7 C1orf162 C1orf21 C1orf226 C1orf35 C2CD4B C2CD5 C3 C4orf33 C4orf36 C7 CA12 CA4 CAAP1 CAB39 CAB39L CABCOCO1 CABLES1 CACNA1G CACNA1H CACNA2D3 CADM1 CALB2 CALD1 CALML4 CAMK2G CAMP CAP2 CAPG CAPN7 CAPRIN2 CAPS2 CARD11 CARD8 CARHSP1 CARMIL1 CASS4 CATSPER1 CATSPERB CBL CBR4 CC2D1A CC2D2B CCDC125 CCDC138 CCDC169 CCDC170 CCDC180 CCDC196 CCDC3 CCDC34 CCDC6 CCDC73 CCDC85A CCDC85B CCDC88C CCDC9B CCL13 CCL14 CCL2 CCL21 CCL23 CCL28 CCL3 CCL4 CCL5 CCL8 CCNH CCSER1 CCZ1B CD1D CD2 CD22 CD247 CD300A CD36 CD37 CD38 CD3E CD48 CD52 CD53 CD68 CD69 CD7 CD74 CD84 CD86 CD9 CD96 CDA CDC42SE2 CDC7 CDH13 CDH2 CDH20 CDH23 CDH26 CDH3 CDHR1 CDK18 CDK5RAP2 CDKL2 CDKN2A CDKN2C CDSN CEACAM1 CECR2 CELF2 CELSR1 CENPK CENPO CENPQ CEP120 CEP152 CEP41 CEP70 CEPT1 CERS4 CERS6 CFAP20DC CFAP251 CFH CGNL1 CHAF1A CHCHD4 CHD7 CHD9 CHIC1 CHRM5 CHST1 CHSY1 CHUK CKB CLASP2 CLCF1 CLDN10 CLDN18 CLDN20 CLDN3 CLDN4 CLDN5 CLEC12A CLEC2D CLEC3B CLEC4A CLEC7A CLIP4 CLMB CLMP CLN6 CLNK CLSTN1 CLSTN2 CLTRN CMC1 CMIP CMPK2 CMTM1 CNGA1 CNN1 CNN2 CNOT10 CNOT6L CNR1 CNTN4 CNTNAP2 CNTNAP3B COA1 COG6 COL19A1 COL24A1 COL25A1 COL26A1 COL27A1 COL4A3 COL4A4 COL4A5 COL4A6 COL6A6 COMMD10 COPG2 CORO1A COTL1 COXFA4L2 COXFA4L3 CP CPA1 CPAMD8 CPD CPE CPEB1 CPED1 CPM CPNE4 CPPED1 CPS1 CPSF6 CPVL CPXM2 CR1 CRB1 CRB2 CREM CRLF1 CRLF3 CRMP1 CRY2 CRYBG1 CRYBG3 CRYGN CSF1R CSGALNACT1 CSMD1 CSMD2 CSPG4 CSRNP3 CSRP1 CST11 CST7 CTDSPL CTNNA3 CTNNBIP1 CTNND1 CTSD CTSW CX3CL1 CXADR CXCL13 CXCL14 CXCR3 CXCR4 CYFIP2 CYP27A1 CYP39A1 CYP3A5 CYP7B1 CYRIB CYSLTR1 CYTH4 CYTIP DAAM1 DAAM2 DAB1 DAB2IP DACT3 DAGLA DAPK2 DBP DBT DCAF5 DCP1B DCPH1 DCTN4 DDHD1 DDX10 DDX60 DEF6 DEFB1 DENND1B DENND2D DENND5B DENND6A DEPDC4 DEPDC5 DEPP1 DEPTOR DES DGCR6 DGKB DGKE DGKQ DHFR DHX35 DHX36 DHX57 DICER1 DIO3 DIPK2B DIRAS2 DISP1 DIXDC1 DLAT DLG5 DMD DMKN DNAH11 DNAH14 DNAH6 DNAJC24 DNLZ DNMBP DNMT3A DOCK2 DOCK4 DOCK5 DOCK8 DOCK9 DOK2 DPH6 DPP6 DPY19L1 DPY19L2 DPY19L3 DPYSL2 DRAXIN DRC11 DRC12 DRICH1 DRP2 DSG2 DSG3 DTL DTNB DTNBP1 DTWD2 DTX3 DUSP15 DUSP6 DYNC2I1 DYSF DZIP1L E2F5 EBP ECHDC3 ECSCR EDARADD EDDM13 EEF2K EEIG2 EFEMP1 EGFL7 EHBP1 EHD4 EHHADH EIF4E3 EIF4ENIF1 ELAPOR1 ELAPOR2 ELF3 ELP5 EMB EMCN EMSY ENHO ENO4 ENOX1 ENPP3 ENTPD1 ENTPD5 EOMES EPB41 EPCAM EPHA2 EPHA6 EPHA7 EPHB6 EPM2A EPSTI1 EPYC ERAP2 ERBIN ERCC8 ERF ERG28 ESR1 ESRRG ESYT2 ESYT3 ETV1 ETV3 EVI2A EVI2B EVL EXD3 EXT2 EYA3 EZR F2RL2 F3 FABP4 FABP5 FAM135A FAM13B FAM13C FAM149B1 FAM169A FAM185A FAM199X FAM20A FAM228A FAM240B FAM43A FAM53C FAM76A FAM90A1 FANCB FANCM FAS FASLG FAT1 FBLL1 FBLN5 FBN2 FBP1 FBXL22 FBXL4 FBXO10 FBXO16 FBXO21 FBXO27 FBXO28 FBXO34 FBXO42 FBXW4 FBXW8 FCER1G FCHO1 FERMT1 FGD3 FGD6 FGFR2 FGR FHIT FHL2 FIGNL1 FILIP1 FLI1 FLNB FLRT2 FLRT3 FMNL2 FMNL3 FN3K FNBP1L FNBP4 FNDC3A FOLR2 FOSL2 FOXN3 FOXO1 FOXRED2 FPGS FREM1 FRMD3 FRMD4B FRY FST FSTL3 FUCA1 FUOM FXR2 FXYD2 FXYD6 FYB1 GAL GALE GALM GALNT17 GALNT18 GALNT6 GAMT GARNL3 GAS7 GATA2 GATA3 GBP1 GBP3 GCA GCNT7 GFOD1 GGT5 GHR GIMAP1 GIMAP4 GIMAP6 GIMAP7 GIPC1 GIPC2 GK5 GKAP1 GLB1L2 GLB1L3 GLMN GLRB GLT1D1 GMEB1 GMFG GNA15 GNB5 GNG2 GNG7 GNGT1 GNGT2 GNLY GNPTAB GOLGA6L9 GOLGA8M GOLGA8O GPC4 GPHRA GPLD1 GPM6B GPR132 GPR137C GPR155 GPR173 GPR174 GPR18 GPR27 GPR65 GPR78 GPRASP1 GPRIN3 GPSM3 GPX3 GRAMD1B GRAMD2B GRB10 GREM2 GRIA4 GRIK1 GRIN2D GRIPAP1 GRK3 GRK5 GRM7 GSTCD GSTO2 GTF2H2 GTF2IRD1 GTF2IRD2 GUCA1B GUCY1A1 GULP1 GXYLT2 GZMA GZMB GZMH H1-3 H1-4 HACD1 HACE1 HAP1 HAS2 HAT1 HBB HCLS1 HCST HDAC4 HDAC9 HDHD3 HEATR3 HERC1 HERC6 HES4 HIBADH HIF1A HIF3A HIP1 HIP1R HIRA HLA-DMA HLA-DMB HLA-DQA1 HLA-DRB1 HLF HMGA1 HMGN3 HMGXB3 HOMER1 HOMER2 HOPX HOXB3 HOXB4 HOXD11 HPSE HS6ST2 HS6ST3 HSD17B6 HSD17B7 HSH2D HSPA1A HSPA1B HSPD1 HSPH1 HTR2A HTRA3 HVCN1 HYCC2 HYPK ICA1L ID1 ID3 IER3 IFFO2 IFI27 IFI44 IFI44L IFI6 IFIT1 IFNAR2 IFNG IFT54 IFT80 IFT81 IGDCC3 IGF1 IGF2 IGF2BP2 IGFBP1 IGFBP3 IGFBPL1 IGFLR1 IGHMBP2 IGSF5 IHO1 IKZF1 IKZF3 IL18 IL1R2 IL21R IL2RB IL33R IL34 IL7 IMMP1L INAFM1 INAFM2 ING1 INMT INPP4A INPP4B INPP5B INPP5D INTS6 INTS7 INTS9 INTU IP6K3 IPCEF1 IQCJ-SCHIP1 IQCN IQGAP2 IRAG1 IRAG2 IRAK1BP1 IRAK4 IREB2 IRF7 IRF8 IRX3 ISG15 ITGA1 ITGA3 ITGA4 ITGA6 ITGA9 ITGAD ITGAL ITGAX ITGB3BP ITGB7 ITGBL1 ITK ITM2A ITPKB ITPKC ITPR1 ITPRIP JADE3 JAKMIP2 JARID2 JCAD JHY JPH1 JPH2 KALRN KANK3 KANSL1 KAT2B KAZN KBTBD7 KCNB1 KCND2 KCNE3 KCNIP4 KCNJ8 KCNMA1 KCNMB1 KCNMB2 KCNMB4 KCNQ5 KCNT2 KCTD1 KCTD8 KDM2B KDM3B KHDRBS2 KIAA1210 KIAA1549 KIF18A KIF20B KIF21B KIF26B KIF27 KIF6 KIF7 KIR2DL1 KIR2DL3 KIR2DL4 KIR3DL1 KLF12 KLF2 KLF7 KLHDC4 KLHL22 KLHL23 KLHL26 KLK8 KLRB1 KLRC1 KLRC2 KLRC3 KLRC4 KLRD1 KLRK1 KNDC1 KNOP1 KPNA1 KRABD1 KRT18 KRT23 KRT81 KRT86 KYNU L3MBTL4 LAG3 LAMA3 LAMA4 LAMC3 LAT LAYN LBR LCLAT1 LCP2 LDB2 LDLRAD4 LDOC1 LEF1 LEFTY2 LEPR LFNG LGI2 LGR4 LIG1 LIMA1 LIMD2 LIMK2 LIMS2 LINGO1 LIX1L LMBR1 LMBR1L LMO2 LMO3 LONRF1 LOX LPAR1 LPIN3 LRCH2 LRCH4 LRFN5 LRIG1 LRMDA LRP11 LRP12 LRP1B LRP5 LRP8 LRRC1 LRRC34 LRRC37A2 LRRC39 LRRC63 LRRC69 LRRC8B LRRC8C LRRFIP1 LRRIQ1 LRRTM3 LSAMP LST1 LTB LTBR LTC4S LY6E LYNX1 LYPD2 LYST LYVE1 MACROD1 MACROD2 MACROH2A2 MAML3 MAOA MAOB MAP3K13 MAP3K14 MAP3K7CL MAP4K3 MAPDA MASP1 MAST4 MATK MBNL1 MBNL3 MBP MBTD1 MCAM MCCC1 MCMDC2 MCOLN2 MCU MDFIC MDK MDN1 MED12L MED14 MED23 MEF2A MEF2C MEGF9 MEIS1 MEST METRNL METTL8 MFAP2 MFAP4 MFSD6 MFSD8 MGAT4A MGAT5 MGST2 MICAL2 MICAL3 MICU1 MICU2 MILR1 MINDY2 MINDY4 MIPEP MITF MIX23 MLLT10 MME MMP11 MMP23B MMP9 MMS22L MNAT1 MNDA MOCOS MORN1 MORN4 MOSPD2 MOXD1 MPDZ MPPED2 MPV17L MPZL3 MRAP MRGPRF MRI1 MROH1 MROH8 MRPL33 MRRF MS4A7 MSI2 MSR1 MSRB3 MT1G MT1X MTBP MTCL1 MTCP1 MTHFD1L MTLN MTM1 MTREX MUC1 MUC16 MUSK MVB12B MX1 MYBL1 MYLK MYLK3 MYO10 MYO1D MYO1G MYOCD MYRIP MZB1 NAALAD2 NALF1 NARS2 NBEAL2 NBPF1 NBPF10 NBPF14 NBPF15 NBPF9 NCALD NCAM1 NCAM2 NCEH1 NCK1 NCKAP1L NCR1 NDNF NDRG4 NDST1 NEB NEBL NECTIN2 NEDD4 NEDD9 NEO1 NEXN NFASC NFKBID NFXL1 NGF NHERF2 NHLRC3 NHS NHSL1 NIBAN1 NID2 NIPAL3 NKAIN1 NKD1 NKG7 NLGN4X NME7 NME9 NOL4L NOS1AP NOXRED1 NPAS3 NPHP3 NPIPB2 NPR3 NR1D1 NR4A2 NR4A3 NRG2 NRXN1 NSD2 NT5DC1 NTRK1 NUAK1 NUAK2 NUBPL NUDCD1 NUDT12 NUDT14 NUDT19 NUDT2 NUF2 NUP155 NUP160 NUP210 NUP93 NVL NXPE3 OAS3 OASL OCIAD2 OCLN ODAD3 ODF2L OPHN1 OPRM1 OR3A2 ORAI2 ORC3 ORC5 OSBPL3 OSGIN2 OSM OXCT1 OXSR1 P2RY1 P2RY13 PABIR2 PABIR3 PABPN1 PACRGL PACSIN1 PAEP PAG1 PAGE4 PAK1 PAK4 PALLD PAMR1 PAPOLG PARD3B PARD6G PARN PARP10 PARP11 PARP15 PARP4 PARP9 PARPBP PARVA PARVG PATJ PCDH7 PCDHB16 PCED1B PCNX4 PCSK1 PCSK1N PCSK7 PCTP PDCD7 PDE1A PDE3A PDE4B PDE4D PDE7B PDGFD PDGFRA PDK4 PDLIM5 PDLIM7 PDSS1 PDZK1 PDZK1IP1 PEG10 PENK PER3 PEX11A PEX11B PEX6 PFKP PHACTR1 PHACTR4 PHF20 PHF21B PHIP PHKA1 PHYHIPL PI4KA PICK1 PIEZO2 PIK3AP1 PIK3C2G PIK3CD PIK3CG PIK3R6 PIKFYVE PIM2 PIP4K2A PITPNM2 PKD2L2 PKP2 PKP4 PLA2G4A PLA2G4C PLA2G7 PLCB1 PLCD4 PLCG2 PLCL1 PLCL2 PLCXD3 PLD1 PLEK PLEKHA2 PLEKHA5 PLEKHG4B PLEKHH2 PLET1 PLIN1 PLPP1 PLPP6 PLSCR4 PLXNC1 PNCK PNMA8A PNPT1 PODNL1 POLB POLG2 POLH POLR2K POLR3C POLR3GL POMK POT1 PPARG PPDPF PPFIA2 PPFIBP1 PPIP5K1 PPIP5K2 PPM1H PPP1R13B PPP1R16B PPP1R21 PPP1R2C PPP1R9A PPP2CB PPP2R2B PPP5C PRAG1 PRDM1 PRELID2 PREX1 PREX2 PRF1 PRIMA1 PRKAA2 PRKAR1B PRKAR2B PRKCH PRKCQ PRKG2 PRKX PRL PRLR PRMT9 PROSER1 PROSER2 PROX1 PRPSAP2 PRR15 PRR3 PRR5 PRR5L PRRC2A PRRG1 PRRG4 PRXL2A PSORS1C1 PSTPIP1 PSTPIP2 PTCHD1 PTEN PTGDR PTGER3 PTGER4 PTGIR PTGR3 PTK2B PTK7 PTMA PTP4A3 PTPN13 PTPN14 PTPN21 PTPN22 PTPN6 PTPN7 PTPRC PTPRD PTPRG PTPRJ PTPRK PTPRZ1 PUM2 PWWP3B PXDNL PXYLP1 PYHIN1 PZP RAB11FIP1 RAB11FIP3 RAB18 RAB26 RABL2A RAC2 RAD54L2 RAI14 RAI2 RALGAPA1 RALGPS2 RAMP3 RANBP17 RAPGEF3 RARB RARRES1 RARRES2 RASA2 RASAL3 RASD1 RASGEF1B RASGRP1 RASIP1 RAVER2 RBBP8 RBKS RBL1 RBM11 RBM24 RBP1 RBP4 RCC1 RCSD1 RECQL5 RELCH RELN REM1 REN RERG REV3L RFC3 RFXAP RGCC RGL1 RGMB RGN RGPD1 RGPD2 RGPD8 RGS1 RGS11 RGS13 RGS14 RGS2 RGS4 RGS5 RHEX RHOH RHOU RIC3 RICTOR RIGI RIMBP2 RIMKLB RIMS2 RIN3 RIOX2 RIPOR2 RMND1 RMP64 RNASE6 RNASEH2A RNASET2 RND2 RNF115 RNF122 RNF125 RNF150 RNF168 RNF180 RNF212B RNF32 ROBO2 ROCK2 RPH3AL RPL36AL RPRM RPS6KA2 RPS6KB2 RREB1 RSAD2 RSBN1L RSPH6A RSPO1 RUFY4 RUNDC1 RUNX1T1 RUNX3 RXFP1 RYR2 S100A1 SAMD11 SAMD3 SAMD5 SAMD9L SAMSN1 SAMTOR SAP130 SAP30BP SAPCD1 SASH3 SAT1 SAXO6 SBNO1 SC5D SCARB1 SCFD2 SCG5 SCIN SCLT1 SCMH1 SCML2 SCML4 SCN11A SCN5A SCN8A SCUBE3 SCYL3 SDR42E1 SEC11C SEC24B SECISBP2 SECTM1 SEL1L3 SELE SEMA3A SEMA3B SEMA4A SEMA4D SEMA6A SEMA6D SENP7 SEPTIN6 SERINC5 SERPINA3 SERPINE1 SERPING1 SERTAD2 SERTM2 SESTD1 SETD5 SETDB2 SF3A2 SFXN2 SGCE SGCZ SH2D1B SH3BGR SH3BP4 SH3BP5L SH3TC1 SHISA6 SHISAL2A SHROOM3 SHTN1 SIDT1 SIGLEC7 SIK2 SIMC1 SIPA1L1 SKAP1 SKAP2 SKI SKIL SLA SLA2 SLC10A1 SLC15A4 SLC15A5 SLC16A12 SLC16A14 SLC18A2 SLC18B1 SLC19A1 SLC1A1 SLC22A13 SLC22A15 SLC22A5 SLC24A3 SLC25A14 SLC25A17 SLC25A20 SLC25A21 SLC25A23 SLC25A4 SLC25A40 SLC29A1 SLC2A11 SLC2A12 SLC2A8 SLC35C1 SLC35D1 SLC35F1 SLC37A1 SLC38A1 SLC38A4 SLC39A4 SLC44A1 SLC44A3 SLC45A3 SLC47A1 SLC60A2 SLC6A6 SLC7A2 SLC7A8 SLC9C2 SLFN12L SLFN13 SLFN5 SLFNL1 SLIT3 SLITRK4 SLPI SMAD2 SMAD6 SMAD9 SMARCB1 SMC4 SMCO3 SMIM3 SMIM30 SMIM41 SMOC2 SMYD2 SMYD3 SNCA SNCAIP SNORC SNTG2 SNX25 SNX30 SORBS1 SORCS1 SORL1 SORT1 SOX13 SOX18 SOX6 SP110 SP140 SPAAR SPACA6 SPAG1 SPATA13 SPATA22 SPATA33 SPATA6L SPATC1 SPDYA SPDYE2 SPDYE21 SPDYE5 SPECC1 SPECC1L SPEG SPIDR SPINK2 SPMIP4 SPN SPRY1 SPRY2 SPTLC3 SPTSSB SREBF2 SRF SRGAP2B SRGAP3 SRGN SS18L1 SSBP3 ST3GAL5 ST6GAL1 ST6GAL2 ST6GALNAC3 ST7L ST8SIA1 ST8SIA4 STAC2 STAMBPL1 STAP1 STARD4 STAT4 STEAP2 STEEP1 STIL STK26 STK33 STK40 STOX2 STPG2 STX12 STX6 STXBP2 STXBP5 STYK1 STYXL1 SUCO SUFU SUGCT SULF1 SULT1A1 SULT1C2 SUOX SUPT20H SUSD6 SYAP1 SYCP3 SYK SYN3 SYNDIG1 SYNGR2 SYNPO SYNPO2 SYT1 SYT14 SYTL3 SYTL5 SZT2 TACR1 TACSTD2 TADA2A TAF1B TAF3 TAF7L TAFA2 TAGAP TAGLN TAMM41 TANC1 TANC2 TARS3 TASL TASP1 TBC1D10C TBC1D22B TBC1D24 TBC1D31 TBL1X TBXAS1 TCEAL4 TCF20 TCHH TCOF1 TDP1 TDRD7 TEAD1 TEF TEK TENM4 TENT4B TERB1 TESC TEX15 TFAP2E TFB1M TFCP2 TGDS TGFBR1 TGFBR3L TGIF2 THAP6 THBS1 THEM4 THEMIS THSD1 THSD7A THSD8 TIAM1 TLCD2 TLE2 TLE6 TLN2 TLR3 TLR7 TM4SF1 TM7SF2 TMC6 TMC8 TMEFF1 TMEM108 TMEM132A TMEM158 TMEM161B TMEM163 TMEM164 TMEM167A TMEM200A TMEM200B TMEM238 TMEM255B TMEM26 TMEM47 TMEM50B TMEM62 TMEM87B TMEM97 TMIGD2 TMOD2 TMPRSS11A TMPRSS11D TMTC2 TNFAIP2 TNFAIP3 TNFRSF18 TNFRSF19 TNFRSF21 TNFRSF4 TNFRSF6B TNFRSF8 TNFSF10 TNFSF13B TNFSF14 TNMD TNS2 TNS3 TOGARAM2 TOM1L1 TOM1L2 TOP2A TOX TPD52 TPM1 TPST1 TPTE2 TRAF1 TRAF3IP3 TRAF5 TRAK1 TRAPPC13 TRERF1 TRHDE TRIB2 TRIM66 TRIM67 TRMT10B TRMT2B TRMT61A TRMT9B TRPC6 TRPM2 TRPM3 TRUB1 TSC22D3 TSEN2 TSGA10 TSHZ1 TSPAN12 TSPAN32 TSPAN33 TSPAN9 TSPYL4 TSSK3 TSTD1 TTC39C TTLL11 TUB TUBA3E TUBA4A TULP4 TUNAR TXK TYMS TYRO3 TYROBP UBA6 UBASH3B UBE2W UBE3D UBE4B UBR1 UBR2 UNC13B UNC5B UNC5C UNC79 UNK UPF3B UPP1 UQCC2 URB2 USP15 USP2 USP28 USP37 USP42 UTS2B VAMP1 VAMP8 VAV1 VAV3 VEZT VIPR2 VPS37B VPS41 VPS45 VRK2 WAS WASF1 WASF3 WASHC1 WBP1L WBP2NL WDR35 WDR86 WEE1 WHRN WIPF1 WLS WNK2 WNK3 WNT3A WNT4 WNT5A WNT6 WNT9A WTAP WWC1 XCL1 XCL2 XKR6 XPO4 XRCC4 YBEY ZAP70 ZBP1 ZBTB26 ZC2HC1B ZDBF2 ZDHHC12 ZDHHC2 ZDHHC21 ZFAND2A ZFP36L1 ZFYVE28 ZMAT1 ZMIZ2 ZMYM2 ZMYM3 ZNF10 ZNF112 ZNF124 ZNF142 ZNF155 ZNF160 ZNF177 ZNF205 ZNF215 ZNF266 ZNF28 ZNF283 ZNF331 ZNF33A ZNF33B ZNF345 ZNF346 ZNF385D ZNF395 ZNF398 ZNF404 ZNF415 ZNF417 ZNF420 ZNF441 ZNF471 ZNF500 ZNF519 ZNF540 ZNF549 ZNF551 ZNF559 ZNF562 ZNF564 ZNF565 ZNF566 ZNF571 ZNF573 ZNF578 ZNF589 ZNF594 ZNF600 ZNF618 ZNF641 ZNF683 ZNF684 ZNF699 ZNF703 ZNF704 ZNF711 ZNF718 ZNF727 ZNF730 ZNF736 ZNF776 ZNF79 ZNF790 ZNF791 ZNF793 ZNF813 ZNF814 ZNF823 ZNF827 ZNF883 ZNF93 ZNG1F ZNHIT6 ZRSR2 ZSCAN23 ZSCAN9 ZSWIM9 ZWILCH ZWINT

Column: CTM2-15-e70541-s008.xlsx-FB1_AMA_vs_CTR_diff_Up_Gene-GeneName
Genes (369): ABCG8 ABL2 ACAA2 ACADVL ACE ACE2 ADAMTS16 ADAMTS4 ADAMTS5 ADGRB3 AEBP1 AGTR1 AHNAK2 AJAP1 AKAP8 AKR7A2 ALDH9A1 ALKAL2 AMPD3 AMPH ANGPTL2 ANKRD30A ANXA2 ANXA5 AP1G1 APLP2 APOD ARC ARF5 ARL4D ARL8B ARSJ ATP6V1D ATP9A BCAS1 BCAT1 BDKRB1 BIN1 BMP8B BTN3A2 BZW2 C17orf58 C2 CALM1 CATSPERD CATSPERZ CAV1 CAVIN3 CBLN3 CCBE1 CCDC80 CCL4L2 CD44 CDKL4 CDKN1A CEP128 CFD CGA CHIC2 CHKB CHMP2B CHRDL1 CHRNB4 CILP CLEC11A CLEC2B CMYA5 CNTNAP4 COL15A1 COL18A1 COL6A1 COL6A3 COQ10B CORO6 COX4I1 CPNE8 CPT1C CRIP1 CRY1 CRYM CSH1 CTNND2 CTSL CUL3 CXCL1 CXCL16 CXCL8 CXCL9 CYB5A CYP1B1 CYP4B1 DAPK1 DCLK1 DDIT4 DGKI DIAPH2 DLL1 DLL3 DNER DPM1 DTX4 DUSP16 DYRK3 EDEM2 EDIL3 EEF1G EFCAB13 EFHB EIF3F EIF4A3 EIF4H EIF5 ELOC EMC9 EMID1 ENO2 EPB41L3 ETS1 FAM20C FAM240C FBLN1 FGF10 FGF2 FMOD FN1 FNDC3B FNDC4 FNIP2 FOXP2 FUNDC2 GADD45A GADD45G GARIN1B GASK1B GBGT1 GCNT4 GEM GFPT2 GLIS1 GNG4 GOLGA8B GP1BB GPBAR1 GPC6 GRIA3 GSN GSTM1 H2AX H2BC5 HEBP2 HERPUD1 HILPDA HNRNPA1L2 HNRNPC HORMAD1 HPSE2 HS3ST6 HSD3B7 HSPB2 IFITM2 IFITM3 IGFBP5 IGFBP6 IGFBP7 IL6 INO80D IQSEC1 ISM2 ITGAV JAM2 KCNK1 KCNQ1 KDR KIAA0040 KIAA0319 KIF17 KIF1B KPNA2 LAIR2 LAMA2 LAMB2 LAMC2 LAP3 LDHA LHCGR LIAT1 LIPG LTBP4 LY6K MAFF MAGEL2 MAMDC2 MAN2A1 MAP1LC3B MAP1LC3B2 MAP7 MAPK6 MATN2 MCF2 MED13 MEDAG MFAP5 MFSD2A MGAT4C MMP17 MMP25 MMP7 MRPS24 MSC MSX1 MSX2 MT-ATP8 MT2A MYL12B MYPN NACA2 NAIP NAPRT NAV1 NBL1 NDN NDUFV3 NFATC1 NFKBIB NMRK1 NMT2 NOP53 NPAS2 NRIP1 NTAN1 NUFIP2 OGN OPTN OR5AU1 OSBPL8 OTUD1 OVCH1 OXNAD1 P4HB PABPC4 PAK3 PALS1 PAPSS2 PBK PCOLCE PCSK6 PDE8B PEAK1 PELI2 PGBD5 PHLDA2 PILRA PLAC9 PLXDC1 POLR2J2 POSTN PPP1R10 PRDM6 PRDX5 PRG2 PRNP PROCR PTGDS PTPN5 PTX3 PWP2 PXDC1 PXDN RAB21 RAB27B RAB34 RAB7B RABGEF1 RAP1GAP2 RASSF4 RDH12 RFTN1 RGS16 RHBDL2 RHOD RIPPLY2 RNH1 RPL10 RPL18A RPS20 RRAD RSRC2 S100A16 SARDH SAV1 SCARA5 SCGB1D2 SCGB1D4 SCGB2A1 SCUBE2 SDCBP SDK1 SEC24A SELENOV SERPINB10 SERPINE2 SERPINF1 SFRP2 SFRP4 SGMS2 SH3BGRL3 SH3D19 SIRAL2 SLC16A1 SLC22A1 SLC22A2 SLC25A37 SLC25A44 SLC2A5 SLC35E2B SLC3A2 SLCO5A1 SMURF2 SOCS3 SPARCL1 SPATS2 SPINK5 SPON2 SPP1 STON1-GTF2A1L SURF4 SYNE1 TAF1D TAX1BP3 TBC1D23 TES TEX14 TGFBR3 THAP2 THBS2 THSD4 TIMP1 TMEM132C TMEM196 TMTC1 TNFRSF10B TNIK TNXB TP53BP2 TP53I3 TPT1 TRIM25 TSKU TUBB2A TUBB3 TXNDC15 TYMP UBE2D1 UBTD2 UBXN1 USP38 VCP VGLL3 VIM WDR74 XG ZBTB7C ZEB2 ZFHX4 ZNF644 ZNF670 ZNF880 ZPR1 ZSWIM7

Column: CTM2-15-e70541-s008.xlsx-FB2_AMA_vs_CTR_diff_Down_Gene-GeneName
Genes (771): ABCC8 ABCC9 ABITRAM ACAT2 ACKR1 ACKR3 ACP5 ACTA2 ACTG2 ACTN1 ACTR3C ACVR1C ADAM33 ADAMTS17 ADAMTS8 ADGRG2 ADGRG6 ADGRL1 ADH1C ADIRF ADISSP AGA AK4 AK6 AKT1S1 ALYREF ANG ANGPTL4 ANKRD29 ANKRD35 ANKRD39 ANO4 APOA1 APOC1 APOC3 APOE APOO AQP3 AREG ARG1 ARHGEF25 ARHGEF26 ARL6IP4 ARSL ASPN ATAD3C ATOH8 ATP5IF1 ATP5MK ATRNL1 AVPR1A BACE2 BAMBI BANF1 BBLN BCAS2 BDH1 BGLAP BMP2 BOLA2 BOLA3 BORCS7 BRINP1 BST1 BST2 BTG2 C11orf86 C11orf96 C16orf89 C1QTNF6 C1QTNF7 C1orf35 C2CD4B C2orf76 C3 C4orf36 C7 C8orf88 CA12 CA4 CACNA1H CALM2 CAMK2N1 CAMP CAP2 CARHSP1 CCDC3 CCDC34 CCDC6 CCDC85A CCDC85B CCL13 CCL14 CCL2 CCL21 CCL23 CCL8 CCN1 CCNQ CCZ1B CD320 CDA CDH13 CDH26 CDH3 CDK5 CDKN1C CDKN2C CDO1 CECR2 CEP15 CFAP68 CFH CFL2 CGREF1 CHCHD5 CHMP1B CHMP5 CHRD CISD1 CITED2 CKB CKMT2 CKS2 CLCF1 CLDN10 CLDN20 CLDN3 CLDN4 CLEC2D CLMB CLN6 CLTRN CMC1 CNGA1 CNN1 CNN2 CNR1 CNTN4 CNTNAP2 COL19A1 COX17 COX7B COX8A COXFA4 COXFA4L2 COXFA4L3 CPA1 CPE CPED1 CPLX1 CPNE4 CRB2 CRIP2 CRMP1 CRYGN CSDC2 CSMD1 CSRNP1 CSRP1 CST11 CTDSPL CTNNA3 CTSD CTXN1 CXCL13 CYB5R2 CYP39A1 CYP3A5 DAAM2 DBNDD2 DCPH1 DDA1 DEFB124 DEPP1 DES DGCR6 DGKB DGKE DIO3 DIRAS2 DMAC1 DMD DMKN DNAAF1 DNAH14 DNAJC12 DNLZ DPM3 DPP6 DPY19L2 DRC12 DSG2 DTX3 DUSP15 DUSP5 DUSP8 DYNLRB1 DYNLT1 DYNLT3 ECHDC3 EFHD1 EGR4 EIF4EBP1 ELAPOR2 ELN ELP5 EMP1 EMP2 ENHO ENOX1 ENPP3 EPB41L4B EPCAM EPHA2 EPYC ERF ERG28 ETS2 EXOSC8 EXOSC9 F2RL2 F3 FAAP20 FABP4 FABP5 FAM110D FAM162B FAM167B FAM228A FAM43A FBLL1 FBN2 FBXL22 FBXO27 FERMT1 FHL2 FHL3 FILIP1 FJX1 FMC1 FREM1 FRMPD4 FST FSTL3 FUOM FXYD6 GAL GBP1 GEMIN2 GGT5 GHR GLB1L2 GLB1L3 GLRB GMNN GNGT1 GPHRA GPM6B GPR155 GPR22 GRB10 GREM2 GRIN2D GRM7 GSTO2 GTF2IRD2 GULP1 GXYLT2 GZMH H1-2 HAGHL HAS2 HDHD3 HERC6 HES4 HIBADH HIF3A HIGD1A HMGN3 HOMER2 HOXB3 HOXB4 HOXD11 HS6ST2 HSD17B14 HSD17B7 HSPA1A HSPA1B HSPA6 HSPE1 HTR2A HTRA3 ID1 ID3 IER3 IFI27 IFI44L IFI6 IFIT1 IFT27 IGF1 IGF2 IGFBP1 IGFBP3 IGFBPL1 IGHMBP2 IHO1 IL33R IMPA2 INAFM1 ING1 INO80C IP6K3 IRAG1 IRF7 ISG15 ITGA3 ITGBL1 ITPKB JUND KANK3 KBTBD7 KCNIP4 KCNJ8 KCNMA1 KCNMB1 KCNMB4 KIAA1210 KIAA1549 KLF2 KLHL26 KLK8 KLRB1 KLRC3 KNOP1 KRT17 KRT18 KRT23 LAG3 LAMP5 LAYN LBR LDOC1 LEF1 LEFTY2 LFNG LGALS9 LGR4 LIMS2 LIX1L LRIG1 LRP5 LRRC15 LRRC34 LRRC61 LRRFIP1 LRRTM3 LSAMP LSM5 LSMEM1 LTBP1 LTBR LY6E LYNX1 LYPD2 MACROD1 MACROH2A2 MAOA MAOB MARCKSL1 MASP1 MBLAC1 MCAM MCEE MDK MED21 MED29 MED30 MEST MEX3D MFAP2 MFAP4 MIEN1 MITF MIX23 MLC1 MMAB MME MMP11 MMP23B MMP9 MOCS2 MORN4 MOSPD2 MPDZ MRGPRF MRPL12 MRPL2 MRPL33 MRPL42 MRPL52 MRPS18A MRPS18B MRPS33 MRPS6 MSRB3 MT1A MT1X MTCL1 MTHFD2 MTIF3 MTLN MUC16 MVB12A MX1 MXRA7 MYL12A MYL9 MYLK MYOCD MZB1 MZT1 NBPF1 NCAM2 NDNF NDRG4 NDUFA3 NDUFA7 NDUFAF8 NDUFB9 NDUFC1 NDUFS2 NFKBIE NGF NHERF2 NIBAN1 NICOL1 NINJ1 NKAIN1 NKD1 NKD2 NME1 NOP16 NOVA1 NPC2 NPDC1 NPR3 NR1D1 NR2F1 NR4A1 NSMF NT5DC3 NUAK1 NUDT16 NUDT2 NUPR1 NXT1 OCIAD2 OCLN OOEP OSGIN2 PABPN1 PAFAH1B3 PAGE4 PARP10 PCBD1 PCDH7 PCDH9 PCDHB16 PCSK1 PCSK1N PDE4B PDGFD PDGFRL PDK4 PDLIM7 PDZK1IP1 PDZRN4 PEG10 PELI3 PENK PFDN4 PFKP PHACTR3 PHF21B PICK1 PIM3 PIN1 PKP2 PLA2G2A PLA2G7 PLAAT4 PLAUR PLCXD3 PLIN1 PLK3 PLTP PMAIP1 PNCK PNMA8A PNP PODNL1 POLR1H POLR2I POLR2K POLR3GL PPDPF PPFIA2 PPIL1 PPP1R14A PPP1R15A PRIMA1 PRKG2 PRL PRR15 PRR16 PRR5 PRRG4 PRXL2A PSD PSEN2 PTGER3 PTMA PTPRZ1 PWWP3B PYCR1 QPCT RAB11FIP1 RAB18 RAB31 RABL2A RAC3 RAI2 RAMP1 RAMP3 RAPGEF3 RARRES1 RARRES2 RASD1 RASGRP2 RBKS RBM24 RBM3 RBM38 RBM42 RBM8A RBP1 RBP4 RCN3 REEP6 REM1 REN RERG RFC3 RFXAP RGCC RGMB RGPD2 RGS10 RGS2 RGS4 RHOJ RHOU RIPOR2 RNASE4 RNASEH2C RNF150 RNF5 ROBO2 RP9 RPH3AL RPL26 RPL35 RPL36 RPL36A RPL36AL RPL39 RPRM RPS10 RPS12 RPS24 RSAD2 S100A1 SAMD11 SAMD5 SAPCD1 SCG5 SCN11A SDF2L1 SEC11C SEC61G SECTM1 SELE SELENOK SELENOM SEMA3A SEMA3B SEMA3F SEMA4A SEMA6D SEPTIN1 SERPINA3 SERPINE1 SERPING1 SERTAD4 SERTM2 SETMAR SF3A2 SFRP1 SGCE SGCZ SGK1 SH3BGR SHISA6 SIGLEC7 SLC16A14 SLC1A4 SLC25A17 SLC25A4 SLC25A5 SLC27A5 SLC29A1 SLC2A8 SLC35F1 SLC39A4 SLC45A1 SLC47A1 SLC6A6 SLC6A8 SLPI SMAD9 SMARCB1 SMC4 SMCO3 SMIM3 SMIM30 SMOC2 SMOX SMYD2 SNCAIP SNRPD1 SNRPF SNRPG SNTG2 SORBS1 SORCS1 SOWAHC SPATA22 SPATA33 SPATC1L SPDYE2 SPEG SPHK1 SPTLC3 SRPX ST6GAL2 ST6GALNAC3 STAC2 STEAP2 STEAP3 STK33 STMN1 STMP1 STOX2 STXBP6 SUB1 SWI5 SYNDIG1 SYNGR2 SYNPO SYPL1 SYTL5 TACSTD2 TAF7L TAFA2 TAGLN TAGLN2 TCEAL1 TCEAL4 TCIM TEN1 TESC TFPI2 TFPT TGFBR3L TH THBS1 THOC3 TIFA TIMM10 TINAGL1 TJP2 TLCD2 TLCD5 TM4SF1 TM7SF2 TMEFF1 TMEM108 TMEM121 TMEM158 TMEM167A TMEM176A TMEM200A TMEM216 TMEM255B TMEM47 TMEM50B TMEM54 TMEM59L TMEM97 TMEM98 TMOD1 TNFAIP3 TNFRSF4 TOMM34 TPM1 TPM2 TRAF4 TRHDE TRIB2 TRMT112 TRMT61A TRPM3 TSC22D3 TSSC4 TSTD1 TUBA1A TUNAR TWIST1 UBL5 UCP2 UNC5B UNC5C UPP1 UQCC2 UQCR10 UQCR11 USP2 USP28 UTS2 VAMP1 VAMP2 VIPR2 VWA1 WASHC1 WEE1 WNT4 WNT6 WTAP YBEY ZDHHC12 ZFAND2A ZFP36 ZFP36L1 ZNF124 ZNF215 ZNF33B ZNF385D ZNF415 ZNF428 ZNF559 ZNF587 ZNF593 ZNF682 ZNF683 ZNF703 ZNF711 ZNF718 ZNF814 ZNRD2

Column: CTM2-15-e70541-s008.xlsx-FB2_AMA_vs_CTR_diff_Up_Gene-GeneName
Genes (469): ABAT ABCA1 ABCA8 ABL2 ABLIM3 ABTB2 ACCS ACE ACE2 ACSL1 ACTR1B ADAM23 ADAMTS12 ADAMTS15 ADAMTS16 ADAMTS2 ADAMTS5 ADD3 ADGRD1 ADGRE5 ADPRM AEBP1 AFF3 AGR2 AGTR1 AHNAK2 AHR AJAP1 AKAP8 ALDH9A1 ALKAL2 AMPH ANGPTL2 ANKRD30A ANKRD44 ANPEP AOAH AOX1 APLP2 APOD ARAP2 ARHGAP15 ARHGAP24 ARHGAP26 ARID3B ARID4B ARL4D ARMC9 ARRB1 ARSA ASAP1 ASTN1 ATAD2B ATL3 ATP8A2 ATP8B4 AUTS2 BANK1 BCAS1 BCAT1 BDKRB1 BICC1 BIN1 BMP8A BMP8B BOC BTBD3 BTN3A2 C11orf91 C1QA CABLES1 CADM1 CARD11 CATSPERD CBLB CCDC138 CCDC68 CCDC80 CCL4L2 CCL5 CD109 CD247 CD248 CD38 CD44 CD53 CD69 CD96 CDC42SE2 CDH11 CDHR1 CEP128 CFD CGA CHODL CHRDL1 CHST15 CHST2 CILP CLIC4 CMYA5 CNOT8 COL15A1 COL18A1 COL1A2 COL21A1 COL3A1 COL4A1 COL4A2 COL5A1 COL5A2 COL6A1 COL6A3 COQ5 CORO1A CORO6 CPXM2 CRELD1 CRIP1 CRISPLD2 CSH1 CTNND2 CTSS CTSW CTTNBP2 CUX1 CXCL1 CXCL16 CYP1B1 CYP4B1 CYRIB DAPK1 DAPK2 DDIT4 DDX17 DDX5 DGKI DIAPH2 DOCK10 DOCK4 DOCK8 DOK2 DTNA DTX4 DUSP16 EFHB EGR1 EIF5 ELFN1 EMC9 EMID1 EMILIN2 EPB41L3 EVA1C FADS2 FAM240C FAXDC2 FBLN1 FBN1 FBXO34 FGF10 FGGY FLI1 FMOD FN1 FNDC3B FOLR2 FSTL1 FXYD2 FYB1 FYN GALNT15 GASK1B GATD3 GBGT1 GFOD1 GFPT2 GGH GJB2 GLIS1 GNAI1 GNG4 GNLY GP1BB GPBAR1 GPC6 GPR173 GPR4 GRAMD1B GRIA3 GSN GZMA GZMB HDAC9 HDLBP HEBP2 HEY2 HILPDA HK1 HLA-DQA1 HLA-DRA HLA-DRB5 HNRNPC HOPX HORMAD1 HSPBP1 ICAM1 IFITM2 IFITM3 IGF2BP2 IGFBP5 IGFBP6 IKZF1 IL1R1 IL2RB IL2RG INVS IQGAP2 IQSEC1 IRS1 ITGAV ITGAX ITGB1 ITGB5 ITGB8 ITK JAM2 JARID2 JAZF1 KCNH1 KCNK15 KCNQ5 KDELR2 KDM5B KIAA0040 KIF26B KL KLRC2 KLRK1 LAIR2 LAMA2 LAMB2 LAMC1 LCP2 LDHA LHCGR LIAT1 LIMS1 LOXL2 LRRC23 LRRC37A2 LRRC75A LRRN2 LSP1 LY6K LYN MAMDC2 MAML2 MAP1B MAP7 MATN2 MCTP1 MEDAG MEF2C MGAT4C MGAT5 MGLL MLPH MMP17 MRTFA MS4A7 MSX1 MT-ATP8 MT1G MYLIP MYO10 MYO1D MYOF NAIP NAV1 NAV3 NCALD NCAM1 NFAT5 NFATC1 NFE2L3 NINJ2 NLGN1 NMRK1 NMT2 NPIPB5 NRIP1 OGN OPTN OSBPL10 OSBPL3 OSBPL8 OVCH1 OXNAD1 PAK3 PAPPA PAPSS2 PBK PBX1 PCDH17 PCSK6 PCYOX1 PDE10A PDE8B PDGFRB PDXDC1 PDZRN3 PECAM1 PGBD5 PHLDB2 PILRA PIP4K2A PLAU PLCG2 PLCL2 PLD3 PLEK PLPPR3 PLXDC1 PLXDC2 PPP1R10 PPP1R16B PRDM6 PRF1 PRG2 PRKCH PRKX PRNP PROCR PROK1 PRSS23 PTGDS PTPN5 PTPRC PTPRE PTPRN2 PTX3 PXDN QKI RAB27B RAB7A RAB7B RABGEF1 RALGAPA2 RASGEF1B RASSF4 RBFOX1 RBMS1 RDH12 RETREG1 RFTN1 RGS1 RGS5 RHOD RHOH RHOQ RIN3 RNF125 ROR2 RORB RPS20 RPS26 RRAD RSPO3 RSRC2 SAMD3 SAMSN1 SARDH SASH1 SCARA5 SCGB1D2 SCGB1D4 SCUBE2 SDK1 SEC24A SEMA4D SEMA5A SEPTIN11 SERPINE2 SFRP2 SFRP4 SH3BGRL3 SH3D19 SH3PXD2A SH3PXD2B SHISAL1 SIPA1L2 SIRAL2 SKAP1 SKAP2 SLC16A1 SLC2A5 SLC35E2B SLC38A1 SLC7A5 SLFN11 SNX29 SOAT1 SOCS3 SORL1 SPAG9 SPARCL1 SPATS2 SPOCK1 SPON2 SPP1 SPTBN1 SRD5A1 SRGAP3 SRPX2 SSC5D STARD13 STAT4 STK17A STK39 STON1 STON1-GTF2A1L SULF1 SULF2 SYTL3 TAX1BP3 TBC1D23 TBC1D2B TBXA2R TCF7 TCF7L2 TES TEX14 TGFBR3 TGM2 THBS2 THSD4 TIAM1 TMC8 TMEM132C TMEM196 TMIGD2 TMTC1 TNIK TNXB TOX TRIM25 TRPC4 TSPAN5 TULP2 TXK UBTD2 VAMP8 VAV3 VGLL3 VPS37B VWF WNK1 WT1 WWOX XG ZBED3 ZBTB7C ZCCHC24 ZEB1 ZFHX4 ZFPM1 ZNF844 ZNF880
